Paper: PMC3855806
Gene lists read by software from the paper's tables and supplementary files (Rummagene). Names were converted to human gene symbols, whatever the organism studied; row order is not kept.

Column: pone.0080211.pdf-0-Gene_symbol
Genes (31): ALCAM, AZGP1, BCHE, CCL14, CCN5, CD163, CD93, CD99, CFB, CFD, CFH, CLEC3B, DMBT1, EFEMP1, EFEMP2, F10, FABP5, FBLN1, FBLN5, FBN1, IGF1, IL6R, LEPR, LTF, MCAM, NCAM1, PDCD6, SRPX, TF, TIMP2, VWF
